Source: Rummagene, which extracts columns of genes from supplementary tables. Genes are given as human symbols even where the study used another organism, and not in the table's order.

Genes (6): C1QTNF5 COL11A1 COL2A1 COL9A1 EFEMP1 TIMP3
Column: 726_2021_Article_2981.nxml--Gene
Caption: genes coding for ECM components are associated with retinal degeneration and choroidal neovascularization (Table **3**)  Genetic mutations in ECM components that causes retinal pathologyCOL2A1Epiphyseal Dysplasia, Multiple, with Myopia and Conductive DeafnessCOL9A1COL11A1C1QTNF5TIMP3EFEMP1

Genes (10): SIT1 SLC1A4 SLC36A2 SLC36A4 SLC38A1 SLC38A2 SLC38A4 SLC6A17 SLC6A19 SLC6A7
Column: 726_2021_Article_2981.nxml--Synonym

Paper: PMC8054134
